Paper: PMC2500033
Source: Rummagene, which extracts columns of genes from supplementary tables. Genes are given as human symbols even where the study used another organism, and not in the table's order.

Column: 1471-2164-9-341.nxml--Gene_Name
Caption: Additional file 1. Specifically, 21 up-regulated genes and 10 down-regulated genes were shared (Table **6**)  Common up-regulated genes among growth rate studiesURA7RPS9BRPL21AFEN1RPS16BRPS13MKC7ASP1UTR2NTF2RPL7ATEF4EMG1RPL38SUR4CGI121RPS1BADH6RPS15RPL18AYPL144W
Genes (12): TEAD2 RPS13 RPS15 UTS2R RPL7A EMG1 ADH6 FEN1 RPL18A RPL38 NUTF2 TPRKB
